Paper: PMC2907184
Source: Rummagene, which extracts columns of genes from supplementary tables. Genes are given as human symbols even where the study used another organism, and not in the table's order.

Column: v1.xml-Table_1-cDNA
Genes (5): EGFR, OLIG2, CSPG4, ASCL1, GAPDH
